Paper: PMC11817368
Source: Rummagene, which extracts columns of genes from supplementary tables. Genes are given as human symbols even where the study used another organism, and not in the table's order.

Column: ijms-26-01051.nxml-Table_2-Genes
Genes (9): CD36, CPT2, CYP27A1, CYP7A1, CYP8B1, FABP1, HMGCS2, LPL, SCD
